Paper: PMC4826691
Source: Rummagene, which extracts columns of genes from supplementary tables. Genes are given as human symbols even where the study used another organism, and not in the table's order.

Column: CRP2016-3582380.nxml--Syndrome_type
Caption: ventricular dysplasia (ARVD) and dilated (DCMP) and hypertrophic (HCMP) cardiomyopathies using patient-specific iPSCs (see **Table 5**)  Human IPSC-derived patient-specific cardiomyopathy cell modelsPKP2Plakophilin 2DESTAZ1TNNT2MYH7PTPN11
Genes (12): AKAP9, ANK2, CACNA1C, CAV3, KCNE2, KCNH2, KCNJ2, KCNJ5, KCNQ1, SCN4B, SCN5A, SNTA1
